Paper: PMC11171468
Gene lists read by software from the paper's tables and supplementary files (Rummagene). Names were converted to human gene symbols, whatever the organism studied; row order is not kept.

Column: v319.xml-Table_1-Locus
Genes (5): FOS JUN PDGFRB PGR STAT3
